Source: Rummagene, which extracts columns of genes from supplementary tables. Genes are given as human symbols even where the study used another organism, and not in the table's order.

Genes (13): EZH2 FUT8 HDAC1 HDAC6 NAE1 PRMT5 PTPN11 PTPN2 SENP1 SIRT1 USP14 USP22 USP7
Column: 18_2025_Article_5992.nxml-Table_1-Enzyme_name

Paper: PMC12775230
